Paper: PMC11222957
Gene lists read by software from the paper's tables and supplementary files (Rummagene). Names were converted to human gene symbols, whatever the organism studied; row order is not kept.

Column: BLOODA_ADV-2023-011733-mmc1.pdf-2-Mutations_or_T-cell_malignancy; BLOODA_ADV-2023-011733-mmc1.pdf-5-Unnamed_0
Genes (11): STAT3 TET2 DNMT3A CDKN1B STAT5B FAS CASP8 KMT2D RARA HLA-A TP53
